Source: Rummagene, which extracts columns of genes from supplementary tables. Genes are given as human symbols even where the study used another organism, and not in the table's order.

Genes (13): C4A C7 SUPT20H C9 C6 TBL1XR1 NUCLEOLIN C3 C5 C12orf57 C2 PLAC8 BBS9
Column: Data_Sheet_2.XLSX-Chitosan_water_relations-Unnamed_3
Caption: Click here for additional data file

Paper: PMC7933522
